Paper: PMC6956710 (part 1 of 6)
Gene lists read by software from the paper's tables and supplementary files (Rummagene). Names were converted to human gene symbols, whatever the organism studied; row order is not kept.

Column: NIHMS1547123-supplement-Table_S4.xlsx-Table_S4-ENSEMBL
Caption: DEGs in both directions than expected by chance. These overlapping DEGs (N = 528; **Table S4**)
Genes (497): A1BG, ABHD17C, ADAM12, ADAM8, ADAMTS14, ADCY1, ADGRF5, ADH1B, ADPRS, AEN, AFF2, AJAP1, AK1, AKAP6, AKR1C2, ALCAM, ALDH18A1, ALG2, AMPD2, ANGPTL1, ANO8, ANOS1, ANXA9, APBA2, APOE, ARF4, ARHGEF25, ARHGEF40, ARID3A, ARL4C, ASAP3, ASB6, ASIC1, ASPHD2, ASTN2, ATAD3A, ATL1, ATL2, ATP2A2, ATXN7L3, B3GALT5, BACE2, BAHD1, BBC3, BCAR1, BCL11A, BCL2L2, BCOR, BHLHE41, BHMT2, C7, CACNA1G, CACNA2D1, CACNB1, CADM1, CAMK1D, CASP2, CAVIN2, CBX4, CCDC88C, CCNB1, CCNF, CCNJL, CD276, CDCA7, CDH2, CDK16, CDK2, CDK5R1, CDKN1A, CELSR2, CEMIP, CEMIP2, CENPN, CERKL, CHPF2, CHSY1, CHSY3, CIC, CIT, CITED2, CKAP4, CLIP4, CMKLR1, CNTNAP3, COL16A1, COL24A1, COL4A4, COL8A2, COL9A2, COPG1, COXFA4, CPAMD8, CPED1, CPXM2, CTNNAL1, CTSK, CTTNBP2, CUEDC1, CXXC5, CYP27C1, DACT1, DCHS2, DDR1, DERL3, DIO2, DNAAF2, DNAAF8, DNAH10, DNAH14, DNMT1, DPAGT1, DSC2, DTX1, DUOX1, DUSP7, EEIG1, EFNA5, EFS, EGFLAM, EHD1, EHD3, EID3, EIF2AK1, ELFN1, EMILIN3, ENTPD7, EPHA7, EPHB3, ETV6, EZH2, F8, FAM171A2, FAM20B, FAM20C, FANCA, FARP1, FASN, FBXL8, FGFR1, FGFRL1, FGL2, FHOD3, FJX1, FKBP5, FLRT1, FLT4, FNDC1, FOXL2, FOXM1, FOXN2, FOXP2, FOXRED2, FRAS1, FZD8, GAB1, GALE, GEMIN4, GJA1, GLI3, GMPPA, GNA14, GNG11, GOLM1, GPC1, GPSM1, GRIA3, GRIN3A, GSDME, GUCY1B1, GYG1, H2AX, HAUS7, HENMT1, HILPDA, HM13, HMGA1, HMGB3, HMOX1, HOMER2, HOXA13, HOXA3, HRH1, HSPA5, HYOU1, IDH1, IER5L, IGF2, IGSF3, IL17D, INMT, IRF2BPL, IRF4, ISLR, ITGA4, ITGA9, ITIH5, ITM2C, IVNS1ABP, JPT1, JPT2, KCNC3, KCNS3, KDELR2, KDR, KIAA1217, KIF26B, KIF5C, KIFC2, KITLG, KLF10, KLF9, KRT10, LAMC3, LANCL2, LDB2, LGR4, LIG1, LIMK1, LMNB1, LPAR2, LPCAT1, LRFN5, LRIG1, LRRC17, LRRC4B, LRRC4C, LRRC59, LRRC75B, LRRN1, LTBP2, LYPD6, MAD1L1, MAGED4B, MAMDC2, MAMDC4, MANF, MAP7, MAPK10, MARCKSL1, MAT2A, MBNL3, MCM4, MDFI, MDM2, ME1, MEGF10, METTL1, MEX3B, MFHAS1, MFSD12, MGAT3, MIDN, MLEC, MMP17, MNMIP1, MROH6, MROH8, MSRB1, MTCL1, MUC5B, MXRA7, MYO7B, NCR3LG1, NECTIN1, NEK6, NEK7, NET1, NFAM1, NFIB, NHERF1, NOCT, NOL4L, NOL6, NOLC1, NOTCH1, NOTCH2, NPR1, NPTXR, NR1D1, NRCAM, NT5DC2, NTN1, NTRK2, NUDT4, NUDT7, NUP188, OBSCN, OGFRL1, OPN3, PALM, PALMD, PANK1, PARD3B, PARD6B, PCNX3, PCSK7, PDE10A, PDE3B, PDIA4, PDK4, PFKFB2, PFKFB3, PGD, PHACTR2, PIK3R2, PIR, PITPNM1, PKP2, PLAG1, PLCH2, PLCL2, PLCXD1, PLEKHA4, PLEKHB2, PLEKHH1, PLEKHH3, PLK1, PLPP2, PLPP5, PLXNA1, PLXNA4, PMEPA1, PMM2, PNMA2, PODXL2, POLE2, POLR1C, PPARGC1A, PPM1L, PPP1R3C, PPRC1, PRDM1, PRMT2IP, PROCR, PRSS23, PRXL2A, PTGER3, PTH1R, PTPN3, PTPRB, PTPRS, PTPRU, PYCR1, QPRT, RADX, RAP2B, RAPGEFL1, RASA3, RASD1, RCC2, RCOR1, RELT, RGS2, RGS4, RIPOR2, RNF180, RORB, RRBP1, RRP12, RTL1, RUNX1, RYR3, S1PR3, SCD, SCN3B, SCN4B, SCN5A, SDK2, SEC16A, SEC23B, SEC24D, SEC61A1, SEC61B, SEMA4A, SEPTIN5, SERINC5, SERP2, SERPINE2, SESN1, SFRP1, SH3BP1, SH3D19, SH3PXD2B, SIX4, SLC15A2, SLC16A3, SLC19A1, SLC20A1, SLC25A17, SLC25A22, SLC25A25, SLC2A1, SLC2A5, SLC31A1, SLC35B1, SLC39A4, SLC39A7, SLC39A8, SLC4A7, SLC4A8, SLC5A3, SLC7A5, SLITRK4, SMAD1, SMARCB1, SMO, SMOX, SMPD3, SNCA, SOCS1, SORCS2, SOX6, SOX8, SPAG5, SPATA18, SPINT2, SPTBN2, SRD5A3, SREBF1, SRPRB, SRPX, ST3GAL1, ST6GALNAC2, STARD4, STC2, STK11, STRA6, SURF4, SYNDIG1, SYTL4, TAFA2, TAFA5, TARBP2, TAS1R3, TBC1D16, TBC1D24, TBL2, TBX19, TCEAL4, TCF3, TELO2, TENM4, TFAP2C, THBS4, THSD4, TLCD3A, TLE2, TM7SF2, TMED2, TMEM132A, TMEM208, TMEM214, TMEM39A, TMEM97, TNFRSF10B, TNFRSF19, TNFRSF21, TOB1, TOMM40, TOR4A, TPMT, TPRN, TRAF2, TRAF4, TRHDE, TRIM16, TRIM27, TRIM29, TRMT9B, TRPC4, TSPAN32, TTLL12, TTYH3, TUBB2B, TUBB3, TXNRD1, UAP1L1, UBASH3B, UGDH, ULK3, UQCC3, USP25, VANGL2, VASN, VAV2, VDR, VWCE, WDR86, WNK2, WNT5B, ZBTB16, ZFPM2, ZNF275, ZNF469, ZNF703, ZSCAN22

Column: NIHMS1547123-supplement-Table_S4.xlsx-Table_S4-SYMBOL
Caption: DEGs in both directions than expected by chance. These overlapping DEGs (N = 528; **Table S4**)
Genes (496): A1BG, ABHD17C, ADAM12, ADAM8, ADAMTS14, ADCY1, ADGRF5, ADH1B, ADPRS, AEN, AFF2, AJAP1, AK1, AKAP6, AKR1C2, ALCAM, ALDH18A1, ALG2, AMPD2, ANGPTL1, ANO8, ANOS1, ANXA9, APBA2, APOE, ARF4, ARHGEF25, ARHGEF40, ARID3A, ARL4C, ASAP3, ASB6, ASIC1, ASPHD2, ASTN2, ATAD3A, ATL1, ATL2, ATP2A2, ATXN7L3, B3GALT5, BACE2, BAHD1, BBC3, BCAR1, BCL11A, BCL2L2, BCOR, BHLHE41, BHMT2, C7, CACNA1G, CACNA2D1, CACNB1, CADM1, CAMK1D, CASP2, CAVIN2, CBX4, CCDC88C, CCNB1, CCNF, CCNJL, CD276, CDCA7, CDH2, CDK16, CDK2, CDK5R1, CDKN1A, CELSR2, CEMIP, CEMIP2, CENPN, CERKL, CHPF2, CHSY1, CHSY3, CIC, CIT, CITED2, CKAP4, CLIP4, CMKLR1, CNTNAP3, COL16A1, COL24A1, COL4A4, COL8A2, COL9A2, COPG1, COXFA4, CPAMD8, CPED1, CPXM2, CTNNAL1, CTSK, CTTNBP2, CUEDC1, CXXC5, CYP27C1, DACT1, DCHS2, DDR1, DERL3, DIO2, DNAAF2, DNAAF8, DNAH10, DNAH14, DNMT1, DPAGT1, DSC2, DTX1, DUOX1, DUSP7, EEIG1, EFNA5, EFS, EGFLAM, EHD1, EHD3, EID3, EIF2AK1, ELFN1, EMILIN3, ENTPD7, EPHA7, EPHB3, ETV6, EZH2, F8, FAM171A2, FAM20B, FAM20C, FANCA, FARP1, FASN, FBXL8, FGFR1, FGFRL1, FGL2, FHOD3, FJX1, FKBP5, FLRT1, FLT4, FNDC1, FOXL2, FOXM1, FOXN2, FOXP2, FOXRED2, FRAS1, FZD8, GAB1, GALE, GEMIN4, GJA1, GLI3, GMPPA, GNA14, GNG11, GOLM1, GPC1, GPSM1, GRIA3, GRIN3A, GSDME, GUCY1B1, GYG1, H2AX, HAUS7, HENMT1, HILPDA, HM13, HMGA1, HMGB3, HMOX1, HOMER2, HOXA13, HOXA3, HRH1, HSPA5, HYOU1, IDH1, IER5L, IGF2, IGSF3, IL17D, INMT, IRF2BPL, IRF4, ISLR, ITGA4, ITGA9, ITIH5, ITM2C, IVNS1ABP, JPT1, JPT2, KCNC3, KCNS3, KDELR2, KDR, KIAA1217, KIF26B, KIF5C, KIFC2, KITLG, KLF10, KLF9, KRT10, LAMC3, LANCL2, LDB2, LGR4, LIG1, LIMK1, LMNB1, LPAR2, LPCAT1, LRFN5, LRIG1, LRRC17, LRRC4B, LRRC4C, LRRC59, LRRC75B, LRRN1, LTBP2, LYPD6, MAD1L1, MAGED4B, MAMDC2, MAMDC4, MANF, MAP7, MAPK10, MARCKSL1, MAT2A, MBNL3, MCM4, MDFI, MDM2, ME1, MEGF10, METTL1, MEX3B, MFHAS1, MFSD12, MGAT3, MIDN, MLEC, MMP17, MNMIP1, MROH6, MROH8, MSRB1, MTCL1, MUC5B, MXRA7, MYO7B, NCR3LG1, NECTIN1, NEK6, NEK7, NET1, NFAM1, NFIB, NHERF1, NOCT, NOL4L, NOL6, NOLC1, NOTCH1, NOTCH2, NPR1, NPTXR, NR1D1, NRCAM, NT5DC2, NTN1, NTRK2, NUDT4, NUDT7, NUP188, OBSCN, OGFRL1, OPN3, PALM, PALMD, PANK1, PARD3B, PARD6B, PCNX3, PCSK7, PDE10A, PDE3B, PDIA4, PDK4, PFKFB2, PFKFB3, PGD, PHACTR2, PIK3R2, PIR, PITPNM1, PKP2, PLAG1, PLCH2, PLCL2, PLCXD1, PLEKHA4, PLEKHB2, PLEKHH1, PLEKHH3, PLK1, PLPP2, PLPP5, PLXNA1, PLXNA4, PMEPA1, PMM2, PNMA2, PODXL2, POLE2, POLR1C, PPARGC1A, PPM1L, PPP1R3C, PPRC1, PRDM1, PRMT2IP, PROCR, PRSS23, PRXL2A, PTGER3, PTH1R, PTPN3, PTPRB, PTPRS, PTPRU, PYCR1, QPRT, RADX, RAP2B, RAPGEFL1, RASA3, RASD1, RCC2, RCOR1, RELT, RGS2, RGS4, RIPOR2, RNF180, RORB, RRBP1, RRP12, RTL1, RUNX1, RYR3, S1PR3, SCD, SCN3B, SCN4B, SCN5A, SDK2, SEC16A, SEC23B, SEC24D, SEC61A1, SEC61B, SEMA4A, SERINC5, SERP2, SERPINE2, SESN1, SFRP1, SH3BP1, SH3D19, SH3PXD2B, SIX4, SLC15A2, SLC16A3, SLC19A1, SLC20A1, SLC25A17, SLC25A22, SLC25A25, SLC2A1, SLC2A5, SLC31A1, SLC35B1, SLC39A4, SLC39A7, SLC39A8, SLC4A7, SLC4A8, SLC5A3, SLC7A5, SLITRK4, SMAD1, SMARCB1, SMO, SMOX, SMPD3, SNCA, SOCS1, SORCS2, SOX6, SOX8, SPAG5, SPATA18, SPINT2, SPTBN2, SRD5A3, SREBF1, SRPRB, SRPX, ST3GAL1, ST6GALNAC2, STARD4, STC2, STK11, STRA6, SURF4, SYNDIG1, SYTL4, TAFA2, TAFA5, TARBP2, TAS1R3, TBC1D16, TBC1D24, TBL2, TBX19, TCEAL4, TCF3, TELO2, TENM4, TFAP2C, THBS4, THSD4, TLCD3A, TLE2, TM7SF2, TMED2, TMEM132A, TMEM208, TMEM214, TMEM39A, TMEM97, TNFRSF10B, TNFRSF19, TNFRSF21, TOB1, TOMM40, TOR4A, TPMT, TPRN, TRAF2, TRAF4, TRHDE, TRIM16, TRIM27, TRIM29, TRMT9B, TRPC4, TSPAN32, TTLL12, TTYH3, TUBB2B, TUBB3, TXNRD1, UAP1L1, UBASH3B, UGDH, ULK3, UQCC3, USP25, VANGL2, VASN, VAV2, VDR, VWCE, WDR86, WNK2, WNT5B, ZBTB16, ZFPM2, ZNF275, ZNF469, ZNF703, ZSCAN22

Column: NIHMS1547123-supplement-Table_S2.xlsx-HMGA1hi_vs_normal_DGE-ens_gene
Caption: expression of RAD51B, PLAG1, and PAPPA2 in our MED12mt, HMGA2hi, and HMGA1hi fibroids, respectively (**Table S2**)
Genes (1884): A4GALT, AAGAB, ABAT, ABCA1, ABCA3, ABCA6, ABCA9, ABCB6, ABCC1, ABCC3, ABCC6, ABHD11, ABHD17C, ABHD3, ABHD4, ABHD5, ABL2, ABLIM1, ACAP1, ACAT2, ACBD4, ACHE, ACKR1, ACKR2, ACKR3, ACOT11, ACOT13, ACOT9, ACP5, ACP6, ACSL3, ACSM5, ACTN4, ACTR1B, ACTR3C, ACVRL1, ADA2, ADAM11, ADAM12, ADAM23, ADAMTS14, ADAMTS15, ADAMTS19, ADAMTS7, ADAMTSL1, ADCY5, ADCY7, ADD3, ADGRB2, ADGRD1, ADGRG2, ADH1B, ADIRF, ADISSP, ADO, ADRB2, AEBP1, AEN, AFAP1, AFDN, AGBL2, AHCYL1, AHNAK, AHR, AIG1, AIRIM, AK1, AK4, AKAP12, AKAP3, AKIP1, AKR1B1, AKR1B10, AKR1C1, AKR1C3, AKT3, AKTIP, ALAS1, ALDH1A1, ALDH3A2, ALDOA, ALDOC, ALG2, ALG8, ALK, ALKBH5, ALOX5, ALPK2, ALX1, AMIGO1, AMMECR1, AMOT, AMOTL2, AMPD2, AMPD3, AMZ1, ANAPC7, ANGPTL2, ANK3, ANKEF1, ANKRD13A, ANKRD30BL, ANKRD44, ANKS1A, ANLN, ANO10, ANO4, ANP32B, ANXA1, ANXA11, ANXA13, ANXA9, AOC2, AOPEP, AOX1, AP1S3, AP2S1, AP4M1, AP5S1, APBB2, APC, APC2, APOD, APOL2, AQP1, AQP3, ARAP2, ARFIP2, ARHGAP10, ARHGAP15, ARHGAP25, ARHGAP42, ARHGAP44, ARHGEF28, ARHGEF3, ARHGEF39, ARHGEF5, ARID3A, ARID5A, ARL4A, ARL9, ARMCX2, ARMH4, ARPC1B, ARPIN, ARRDC2, ARSB, ASB13, ASCC3, ASIC1, ASIC3, ASPA, ASPG, ASPH, ASPHD2, ASPM, ASRGL1, ASTN2, ATAD5, ATF4, ATF7IP2, ATG4A, ATG9A, ATL2, ATL3, ATOSB, ATP2A3, ATP2C1, ATP6V0D1, ATP6V1A, ATP8A1, ATP8B4, ATPSCKMT, ATRN, ATXN7L3, ATXN7L3B, AXL, B3GALT1, B3GNT5, B4GALNT4, BAALC, BAHD1, BAMBI, BAX, BAZ1A, BCAT1, BCL2L12, BCL6, BCL9, BCLAF3, BCR, BDH1, BEND6, BEX4, BFSP1, BIRC2, BIRC3, BIRC5, BLTP3B, BMP4, BMP7, BMP8A, BMP8B, BMPER, BNIP3, BOK, BPGM, BRCA1, BRINP1, BRIP1, BRMS1L, BST1, BTBD10, BTD, BTG2, BUB1, BUB1B, C16orf89, C17orf107, C19orf38, C1QTNF2, C1R, C1orf198, C1orf226, C3, C3orf80, C5, C5orf34, C6orf132, C7, CA12, CA8, CABYR, CACNA1A, CACNA1E, CACNA1G, CADM3, CADPS, CALCRL, CALHM5, CALHM6, CAMK2A, CAMK2N1, CAMK2N2, CAND2, CANT1, CAPN12, CAPN6, CARD19, CARD6, CARMIL1, CASKIN1, CASP2, CASP4, CASP8, CASZ1, CAVIN1, CAVIN2, CBFA2T3, CBLB, CBR1, CBX2, CBX4, CBX6, CBX7, CBX8, CCDC102B, CCDC13, CCDC138, CCDC15, CCDC150, CCDC167, CCDC170, CCDC18, CCDC184, CCDC7, CCDC74A, CCL11, CCN1, CCN2, CCN4, CCNB2, CCND2, CCNDBP1, CCNE1, CCNF, CCNG1, CD200, CD276, CD34, CD37, CD40, CD55, CD59, CD72, CD74, CD82, CDC25A, CDC45, CDC6, CDCA2, CDCA5, CDCA7L, CDH3, CDH6, CDK1, CDK15, CDK6, CDKN1C, CDKN3, CDO1, CDRT4, CDT1, CEBPD, CELF2, CELSR2, CENPF, CENPH, CENPK, CENPP, CENPV, CENPW, CEP170, CEP19, CEP20, CEP55, CEP85, CEP97, CERK, CFAP144, CFAP44, CFAP58, CFAP70, CFH, CHCHD10, CHCHD7, CHD7, CHEK1, CHEK2, CHI3L1, CHML, CHN1, CHRNA5, CHST10, CHST15, CHSY3, CHUK, CIBAR1, CIDEB, CILP, CIP2A, CITED2, CKAP2, CKS2, CLCNKB, CLDN4, CLEC10A, CLEC3B, CLHC1, CLIC2, CLIP4, CLMN, CLMP, CLSPN, CLU, CLVS2, CMKLR1, CMKLR2, CMTM6, CMTM7, CNGA1, CNIH2, CNN1, CNR1, CNST, CNTLN, CNTN1, COBLL1, COL12A1, COL14A1, COL15A1, COL22A1, COL24A1, COL27A1, COL4A3, COL4A4, COL4A5, COL8A2, COLGALT2, CORO2A, COX15, COX7A1, CPA3, CPEB1, CPED1, CPNE5, CPOX, CPT1B, CPVL, CPXM2, CRACR2A, CRADD, CREBL2, CREG1, CRELD1, CREM, CRHBP, CRIP1, CRIP2, CRLS1, CRMP1, CRY2, CRYBG1, CRYM, CSF2RB, CSGALNACT1, CSKMT, CTC1, CTDSP1, CTNNBL1, CTPS1, CTSA, CTSC, CTSZ, CUTC, CXCL12, CYB561, CYB5R2, CYBA, CYGB, CYP11A1, CYP2A6, CYP3A5, CYP46A1, CYRIA, CYSTM1, CYTH2, CYTIP, DAAM2, DACH2, DACT1, DAPK1, DBF4, DBNDD1, DCTN4, DCUN1D5, DDIAS, DDX20, DDX42, DDX59, DENND1B, DENND3, DEPDC1, DEPDC1B, DEPP1, DGKB, DGKH, DGKI, DGLUCY, DHFR, DHRS12, DHRS3, DHRS7, DIAPH1, DIRAS1, DIRAS2, DKK3, DLC1, DLGAP2, DLGAP3, DLGAP5, DMTN, DMXL2, DNA2, DNAI1, DNAI3, DNAJA4, DNAJB6, DNAJC25, DNAJC28, DND1, DOCK1, DOCK5, DOCK9, DOK1, DOLPP1, DONSON, DPF1, DPP4, DPT, DPY19L1, DPYSL2, DPYSL4, DSP, DTNBP1, DTX4, DUSP1, DUSP10, DUSP19, DUSP4, DUSP7, DYRK3, DZIP1, DZIP3, E2F1, E2F2, E2F3, E2F7, EBF1, EBP, ECHDC2, ECHDC3, ECSCR, EDA2R, EDARADD, EDEM1, EDIL3, EDNRA, EEF2K, EEIG1, EFNA3, EFNA4, EFNB3, EFR3B, EGF, EGFR, EGLN3, EGR1, EID2, EID2B, EID3, EIF1, EIF2AK3, ELAPOR2, ELF1, ELF2, ELF4, ELMO1, ELN, ELOA, EMC3, EML6, EMP2, ENAM, ENDOD1, ENO1, ENO2, ENOX2, ENPP4, ENPP5, ENTPD7, ENTREP1, EPB41L2, EPB41L4A, EPB41L4B, EPDR1, EPHA3, EPHA4, EPRS1, ERCC2, ERG, ERO1A, ESCO2, ESPL1, ESRRA, ESYT1, ESYT3, ETFA, ETS2, EVC, EVPL, EXOC3L4, EXTL3, EZH2, EZR, F10, F2R, F7, F8, FAAH2, FADS1, FAH, FAM111B, FAM161A, FAM171A2, FAM171B, FAM180B, FAM20A, FAM20C, FAM222A, FAM227A, FAM229B, FAM241B, FAM43A, FANCA, FANCD2, FAR1, FASTKD1, FASTKD5, FAT1, FAT3, FAT4, FAXC, FAXDC2, FBLN1, FBLN2, FBLN5, FBLN7, FBN2, FBXL16, FBXL17, FBXL5, FBXO22, FBXO27, FBXO4, FCGR2B, FCGRT, FCHSD2, FDFT1, FDXR, FECH, FER, FGD1, FGD5, FGF11, FGFRL1, FGL1, FGR, FH, FHL3, FHL5, FHOD3, FIGN, FILIP1L, FITM2, FKRP, FLAD1, FLOT2, FLRT3, FLVCR2, FMNL1, FMNL3, FMO1, FMO2, FMO5, FN1, FNIP2, FOS, FOXC2, FOXL1, FOXN3, FOXP1, FRK, FRMD4A, FRMD4B, FRMPD3, FRY, FRZB, FSTL1, FSTL3, FTH1, FTL, FUOM, FUT4, FXYD1, FZD2, FZD6, FZD8, G6PD, GABRB1, GABRB3, GALNT13, GALNT16, GAP43, GARRE1, GAS6, GATM, GBE1, GBGT1, GCLM, GDAP2, GDF11, GDF7, GEN1, GFRA1, GGACT, GGT5, GIMAP4, GIMAP5, GIMAP8, GINS1, GINS4, GJA1, GJA3, GKAP1, GLIPR1, GLMN, GLUL, GMPR, GMPS, GNAI1, GNAL, GNAZ, GNB4, GNG7, GNPAT, GNS, GON7, GORAB, GPAT4, GPC2, GPC3, GPM6A, GPR135, GPR153, GPR20, GPRASP1, GPRIN1, GPRIN3, GPSM2, GPX3, GREB1L, GRIA2, GRIA3, GRIK2, GRIK5, GRK3, GRM5, GRTP1, GSR, GSTM3, GTF3C3, GTSE1, GUCY1A1, GUCY1B1, GUK1, GUSB, H1-1, HAAO, HACD3, HAGH, HAPLN3, HAPSTR1, HAS2, HCAR1, HCFC1R1, HCN2, HCN3, HDC, HDDC2, HDIP1, HELLS, HERC5, HHAT, HIPK2, HIVEP1, HIVEP2, HJURP, HK2, HMGA1, HMGCR, HMGCS1, HMGN5, HMMR, HMOX1, HOMER2, HOXA7, HOXB4, HOXD8, HPGDS, HPSE2, HRCT1, HS2ST1, HS3ST1, HSBP1L1, HSD11B1L, HSD11B2, HSD17B4, HSD17B6, HSPA12B, HTATIP2, HTATSF1, HVCN1, HYI, ICOSLG, IDH1, IDH3A, IDI1, IDNK, IFITM10, IFT27, IFT80, IFT81, IGDCC3, IGF2BP2, IGFBP7, IGSF10, IKBIP, IKZF4, IL15, IL17D, IL18R1, IL33R, IL4R, IL6ST, IMPACT, INMT, INSIG1, INSRR, INTS13, INTS14, INTS5, INTS6, INTS7, IP6K3, IPO9, IQCH, IQCN, IQUB, IRAK2, IRF2BP2, IRF4, IRGQ, ISOC1, ITGA2, ITGA6, ITGA8, ITGAE, ITGAM, ITGB4, ITK, ITM2C, ITPKA, ITPR3, ITPRID2, ITSN1, JADE3, JAKMIP3, JAM2, JCAD, JDP2, JHY, JKAMP, JUND, JUP, KAZALD1, KAZN, KCNC1, KCNJ12, KCNJ4, KCNMB1, KCNQ4, KCTD10, KDM2B, KEAP1, KHDRBS3, KIAA0232, KIAA0513, KIAA1549, KIAA1671, KIAA1755, KIF11, KIF14, KIF17, KIF18B, KIF20A, KIF5C, KIT, KLF11, KLF13, KLF2, KLF4, KLF6, KLF7, KLHL2, KLHL29, KLHL33, KLHL5, KNL1, KPTN, KRABD2, KY, L2HGDH, L3HYPDH, LAMA2, LAMB3, LAMB4, LAMP2, LAPTM4B, LATS2, LCN6, LCP1, LDHA, LDLRAD4, LEMD1, LEO1, LEPR, LFNG, LGI2, LGR4, LHFPL2, LHFPL3, LIMCH1, LIMK1, LIN7A, LOX, LOXL4, LPAR4, LRFN1, LRIG1, LRP12, LRP2BP, LRP4, LRP8, LRRC1, LRRC15, LRRC32, LRRC4B, LRRC56, LRRC61, LRRC75A, LRRC75B, LRRC8B, LRRC8D, LRRFIP2, LRRN1, LSM12, LSP1, LTBP4, LTC4S, LYL1, LYSMD2, MAD2L1, MAF1, MAFF, MAFG, MAFK, MAGED1, MAML3, MAMSTR, MAN1A2, MAOA, MAP2K1, MAP3K13, MAP3K3, MAP3K8, MAP4K1, MAP4K4, MAP7D2, MAP9, MAPK6, MAPRE2, MAPRE3, MAPT, MARCHF2, MARCHF5, MARCHF9, MBNL2, MBOAT2, MBP, MCCC2, MCL1, MCM10, MCM4, MCOLN2, MCOLN3, MCTP1, MCTS1, MCUB, MDM2, ME1, MED12L, MEF2C, MEGF6, MEGF9, MELK, MEMO1, MEOX2, MET, METTL8, MEX3A, MFAP3L, MFAP5, MFGE8, MFSD12, MFSD2A, MFSD6, MGAM, MGAM2, MGAT2, MGAT3, MGAT5, MGMT, MGST1, MIA2, MICALL2, MIF, MIF4GD, MINAR2, MITD1, MKRN3, MLEC, MLLT11, MLPH, MMP14, MMP17, MMP2, MMRN1, MNMIP1, MOAP1, MOCS1, MPDU1, MPDZ, MPHOSPH9, MPLKIP, MPPED1, MPV17L, MRC2, MREG, MROH7, MRPS16, MRPS6, MSANTD2, MSC, MSI1, MSI2, MSMO1, MTARC2, MTCH2, MTMR12, MTR, MTRF1, MTURN, MTUS1, MTUS2, MUC1, MVD, MXD1, MXRA5, MYCBPAP, MYCT1, MYH10, MYH9, MYL12A, MYL3, MYLIP, MYLK4, MYO15A, MYO1C, MYO1G, MYO3B, MYRIP, MZT2A, NAA40, NAAA, NAALAD2, NAALADL1, NANOS1, NANP, NAP1L4, NAV1, NAV2, NCALD, NCAPD2, NCAPG, NCAPG2, NCBP1, NCDN, NCF1, NCKIPSD, NCR3LG1, NDFIP2, NDRG1, NDUFAF3, NDUFAF6, NDUFC2, NEBL, NECAB3, NEDD9, NEFM, NEGR1, NEIL3, NEK1, NET1, NEU3, NEURL1B, NEXN, NFIB, NFKBIA, NGF, NHERF1, NHS, NHSL2, NHSL3, NICOL1, NID1, NINJ2, NIPA2, NIPAL1, NIPSNAP1, NKD1, NLGN1, NMB, NME7, NMNAT3, NNT, NOL3, NOL4L, NOP53, NOS1AP, NOVA1, NOXRED1, NPAP1, NPIPB6, NPNT, NPR1, NPR2, NPTXR, NPY5R, NQO1, NR2F2, NR2F6, NR3C1, NR3C2, NR4A1, NR4A3, NSMF, NTN4, NUAK1, NUDT11, NUDT5, NUF2, NUSAP1, NXPE3, NXPH4, NYAP1, NYNRIN, OAF, OGDH, OLA1, OLFML1, OLFML2A, OMD, OPCML, OPN3, OPTN, ORC6, ORMDL1, OSBPL2, OSGIN1, OSGIN2, OTOGL, OTUD1, OTULIN, OTULINL, P2RX6, P4HA1, P4HA3, PABPC5, PAG1, PAICS, PALMD, PALS2, PANK1, PANX2, PAPPA2, PAQR5, PARD3B, PARD6A, PARM1, PAXIP1, PC, PCBD1, PCBP3, PCDH19, PCDHB5, PCDHGA1, PCDHGA11, PCDHGC3, PCDHGC4, PCDHGC5, PCIF1, PCLAF, PCNA, PCNX4, PCOLCE, PCSK1N, PCSK5, PCSK6, PCYT2, PDE10A, PDE1A, PDE1B, PDE2A, PDE3A, PDE5A, PDE6B, PDE8B, PDGFRL, PDK1, PDLIM1, PDLIM2, PDLIM3, PDP2, PEAK1, PEAR1, PENK, PER2, PFKFB2, PFKFB4, PFN2, PGAM1, PGAP1, PGAP3, PGD, PGM2L1, PHACTR2, PHEX, PHF19, PHF20, PHF23, PHLDA2, PHLDA3, PHLDB2, PHTF1, PHYHIP, PI4KB, PICK1, PIGB, PIGF, PIK3C2G, PIK3R1, PIK3R2, PIMREG, PINLYP, PIR, PITX1, PIWIL4, PKD1L1, PKM, PLA2G5, PLAC9, PLAG1, PLAGL1, PLBD1, PLCB4, PLCD4, PLCE1, PLCG2, PLCL2, PLD3, PLEKHA5, PLEKHA7, PLEKHB1, PLEKHG1, PLK1, PLPBP, PLXDC1, PMEPA1, PNMA8B, PNPLA3, PNPLA4, PNPO, POC1A, PODN, POGZ, POLE4, POLH, POLQ, POLR1F, POMGNT2, PON3, POSTN, PPARA, PPARG, PPARGC1A, PPAT, PPFIA2, PPFIA4, PPIF, PPL, PPM1E, PPM1L, PPME1, PPP1R12B, PPP1R13L, PPP1R15A, PPP1R1A, PPP1R3C, PPP1R3G, PPP4R4, PPP5C, PRDX1, PRDX4, PRDX6, PREX2, PRICKLE1, PRKAB1, PRKAR2B, PRKCB, PRKCH, PRKCZ, PROCR, PROSER2, PRPSAP2, PRR16, PRR5, PRR7, PRRG3, PRRT3, PRRX2, PSAP, PSEN2, PSMA3, PSMD10, PSPH, PSRC1, PSTPIP1, PSTPIP2, PTCHD4, PTER, PTGER4, PTGR1, PTH1R, PTK7, PTMA, PTPN21, PTPN9, PTPRE, PTPRK, PTPRM, PTPRZ1, PTTG1IP, PURG, PXDC1, PXN, RAB11FIP1, RAB13, RAB18, RAB1A, RAB27B, RAB37, RAB4A, RAC2, RAC3, RACGAP1, RAD1, RAD17, RAD51, RAD51AP1, RAD51B, RAD54L, RADX, RALBP1, RALGAPA2, RALGDS, RANBP17, RAP1B, RAP1GAP, RAPGEF1, RAPGEFL1, RAPH1, RARRES2, RASAL2, RASGEF1A, RASGRP2, RASSF9, RBMS2, RBP1, RBPJ, RBPMS2, RCBTB1, RCC1, RCN3, RDH11, REEP2, REN, RETREG1, REXO5, RFFL, RFX2, RGL1, RGMA, RGN, RGS17, RGS20, RGS22, RHBDL3, RHOB, RHOF, RHOJ, RHOU, RHPN2, RILPL2, RIMBP2, RIMOC1, RIMS4, RINL, RIPK3, RIT1, RMI1, RND3, RNF125, RNF130, RNF157, RNF19A, RNF207, RNF24, RORA, RPAP3, RPGRIP1L, RPH3AL, RPP40, RPS6KC1, RPS6KL1, RRM2, RSPH9, RTL8B, RTL9, RTN1, RTN4R, RUNX1T1, RUNX2, RUNX3, RYR3, S100A4, S1PR1, S1PR3, SAMD12, SAMD15, SAMD5, SAMHD1, SANBR, SARDH, SASH1, SASH3, SASS6, SATB2, SAXO6, SCARA3, SCD, SCG2, SCGB2B2, SCML2, SCN5A, SCN9A, SCRN1, SDC1, SDC2, SDCCAG8, SDE2, SDK1, SEC14L6, SEC23IP, SEC61A1, SELENOI, SELP, SEMA3A, SEMA3D, SEMA4G, SEMA6C, SEPTIN1, SEPTIN11, SEPTIN3, SEPTIN6, SEPTIN8, SERP1, SERP2, SERPINB1, SERPINB9, SERPINF1, SERPING1, SESN2, SESN3, SEZ6L, SFMBT1, SGCA, SGF29, SH2D2A, SH2D4A, SH3D19, SH3GL3, SH3GLB2, SH3PXD2B, SHCBP1, SHE, SHQ1, SIGIRR, SIK1, SIRPA, SIX4, SKA1, SKA3, SKAP2, SLA, SLC12A7, SLC12A8, SLC15A4, SLC16A10, SLC16A12, SLC16A3, SLC16A5, SLC17A7, SLC19A1, SLC1A2, SLC1A5, SLC20A2, SLC23A2, SLC25A22, SLC25A51, SLC29A4, SLC2A1, SLC2A3, SLC2A5, SLC30A5, SLC31A1, SLC35E3, SLC35F3, SLC35G1, SLC36A4, SLC37A1, SLC38A5, SLC38A6, SLC39A6, SLC39A8, SLC3A2, SLC41A2, SLC43A3, SLC44A3, SLC47A1, SLC48A1, SLC49A3, SLC4A4, SLC5A3, SLC5A9, SLC6A12, SLC6A16, SLC6A6, SLC7A1, SLC7A11, SLC8A3, SLC9A5, SLC9A7, SLC9C2, SLCO4A1, SLFN11, SLIT2, SLITRK2, SLITRK3, SLX4IP, SMAD3, SMARCC2, SMIM19, SMOC2, SMOX, SMPD1, SMTNL2, SMURF1, SNAP25, SNCAIP, SNCG, SNTG2, SNX10, SNX32, SOD3, SORBS3, SORL1, SOX15, SPATS2, SPC24, SPC25, SPHK1, SPICE1, SPINK5, SPMAP2L, SPOCD1, SPRED3, SPRY1, SPRY2, SPSB1, SPTA1, SPTAN1, SPTBN1, SPTBN2, SQLE, SQSTM1, SRC, SRGAP1, SRGAP3, SRPX2, SRSF12, SSB, SSBP3, SSR1, SSTR2, ST3GAL1, ST6GAL1, ST8SIA2, STAC2, STAMBPL1, STARD3NL, STARD4, STARD8, STAT6, STEAP4, STIL, STING1, STK17A, STK17B, STMN1, STMP1, STOM, STON2, STRIP2, STUM, STX1A, STXBP4, SULF1, SULT1A1, SULT4A1, SUPT3H, SUSD2, SV2A, SVEP1, SWAP70, SYBU, SYDE2, SYNDIG1, SYNE2, SYNGR2, SYNPO2, SYT2, SYT7, TAF4B, TAFA5, TAGLN2, TALDO1, TANC2, TAS2R10, TAS2R4, TAS2R5, TBC1D22B, TBC1D31, TBC1D32, TBX18, TBX2, TCAF1, TCEAL5, TCF4, TCFL5, TCP1, TCTN3, TEC, TEK, TENM4, TENT5B, TENT5C, TFAP2E, TFDP2, TFPI, TGFBR2, THBS1, THBS3, THEM4, THPO, THSD4, TIGD1, TIGD2, TIGD7, TIMELESS, TIMM10B, TIMP3, TINAGL1, TINF2, TJP1, TK2, TKT, TLCD4, TLE2, TLE3, TLK1, TLR4, TLR6, TM4SF1, TM7SF3, TMED8, TMEM116, TMEM120B, TMEM123, TMEM131, TMEM132A, TMEM132B, TMEM132C, TMEM196, TMEM200C, TMEM219, TMEM220, TMEM25, TMEM254, TMEM38A, TMEM43, TMEM45A, TMEM59L, TMEM62, TMEM63A, TMEM63B, TMEM64, TMEM65, TMSB15B, TNFAIP2, TNFRSF21, TNFRSF8, TNFSF12, TNFSF4, TNNT3, TNS1, TNS2, TOM1L1, TOP2A, TOR2A, TOR4A, TOX2, TP53RK, TPI1, TPK1, TPPP3, TPRG1, TPSAB1, TPSB2, TPX2, TRABD, TRAF3, TRAF3IP3, TRAFD1, TRAM1L1, TRAM2, TREM1, TRIM16, TRIM5, TRIM54, TRIM62, TRIM63, TRIT1, TRMT10A, TRMT11, TRMT2B, TRMT61B, TROAP, TRPC4, TRPV2, TSC22D3, TSGA10, TSHZ2, TSPAN18, TSPAN3, TSPAN4, TSR2, TSTD1, TTC13, TTC3, TTK, TTPAL, TUBA3D, TUBA4A, TUBE1, TUFT1, TVP23C, TWIST1, TXNRD1, TYMS, UACA, UAP1L1, UBE2C, UBE2T, UBFD1, UBLCP1, UBTD1, UBXN10, UBXN11, UCHL1, UCN2, UGDH, UIMC1, UNC119, UNC119B, UNC79, USP11, USP49, USP53, UTP11, VAMP1, VASH2, VASN, VAT1, VCF1, VDR, VEPH1, VHL, VPS37A, VSIG10L, VSTM2L, VSTM5, VWCE, WDFY1, WDFY4, WDHD1, WDR12, WDR3, WDR41, WDR49, WDR75, WEE1, WFDC3, WIPF3, WNT2B, WSCD2, WWC2, XK, XPNPEP2, XRCC2, XRCC4, YAF2, YARS1, YBEY, YEATS2, YJEFN3, YPEL2, ZBED3, ZBED8, ZBTB37, ZBTB47, ZBTB8A, ZC3HAV1L, ZEB2, ZFAND4, ZFHX2, ZFHX4, ZFP3, ZFP36, ZFP69B, ZFP92, ZFYVE28, ZGRF1, ZHX2, ZIM2, ZMAT3, ZMYND19, ZNF106, ZNF154, ZNF219, ZNF280C, ZNF286A, ZNF318, ZNF320, ZNF334, ZNF367, ZNF419, ZNF423, ZNF432, ZNF439, ZNF440, ZNF480, ZNF491, ZNF496, ZNF503, ZNF521, ZNF547, ZNF605, ZNF662, ZNF671, ZNF682, ZNF697, ZNF724, ZNF726, ZNF746, ZNF771, ZNF776, ZNF780B, ZNF821, ZNF831, ZNRF1, ZRANB2, ZSWIM5, ZWINT
